Gene lists read by software from the paper's tables and supplementary files (Rummagene). Names were converted to human gene symbols, whatever the organism studied; row order is not kept.

Genes (798): ABCA2 ABHD15 ABHD17A ABR ACOX3 ACP4 ACTA1 ACTG1 ACTR6 ADAD1 ADAM2 ADAM33 ADAMTS13 ADAMTS5 ADGRG1 ADH1C ADM ADRA1A ADRB1 AGAP2 AGAP3 AJAP1 AJM1 AKR1C3 AKR1C4 ALDH1A2 ALOX12 ALOX5 ALX1 ANK1 ANKRD18A ANKRD24 ANKRD30A ANKRD30B ANKRD33B ANKRD54 ANKRD9 ANO9 ANXA2 ANXA2R AP1G2 AP3B2 AP3D1 AQP10 AQP12B AQP8 ARC ARHGAP45 ARHGAP9 ARPC1B ARRDC1 ASS1 ATG4D ATOH1 AURKC AVIL AXIN2 AZU1 B4GALNT2 BAGE BAGE3 BAIAP2L1 BEAN1 BEST2 BHLHA9 BICDL2 BLK BMP4 BMP7 BNC1 BSG C17orf107 C1orf159 C1orf94 C5AR2 C6 CABS1 CACTIN CAMKK1 CAMSAP3 CAPN11 CAPZA3 CASP10 CATSPER1 CATSPERZ CAVIN3 CBFA2T3 CBLIF CBX4 CCDC122 CCDC137 CCDC177 CCDC8 CCM2L CCNO CD14 CD1E CD248 CD300LB CD300LF CD37 CDH12 CDH16 CDH3 CDHR5 CELF4 CEP104 CFAP52 CFB CFD CFDP1 CGB1 CGB5 CHODL CHRD CHRNB1 CHTF18 CHTOP CLASRP CLCN7 CLDN11 CLDN23 CLDN5 CLEC14A CLIC6 CNDP2 CNN2 COL18A1 COL24A1 COPE COPG1 CORO6 COXFA4L2 CPNE5 CPNE7 CPNE8 CRACR2B CRB3 CRIPTO CRK CRP CSDC2 CTDP1 CTDSP1 CTSG CTSW CUL7 CXCL12 CXCR4 CXXC5 CYBA CYP26B1 CYP2D6 CYP2E1 CYSRT1 DBX1 DCAF4L1 DCHS2 DDN DDX49 DES DHPS DHRS7B DHX33 DLK1 DLX5 DNAJB6 DNAJC22 DNAJC5G DNASE1L2 DND1 DOC2A DOK7 DPEP2 DPEP3 DPPA2 DPPA3 DRC9 DSC3 DUS3L DUSP4 DVL1 DYNC2I1 E2F6 ECRG4 EFS EGR3 EIF3G ELANE EMCN ENC1 ENTPD2 EOMES EPHA6 EPHX3 EPS8L2 ESR1 ESRP2 ESRRG ETV1 EVA1B EYA4 FABP5 FADS6 FAM163A FAM167A FAM209A FAM209B FBXO17 FBXW9 FCAR FCER2 FCRL1 FERD3L FERMT3 FGF11 FGF12 FIS1 FLG FLNC FLOT1 FLT1 FOXB2 FOXD3 FOXG1 FOXI2 FOXI3 FOXJ1 FOXL1 FPR2 FRZB FSTL3 FTMT FZD10 FZD2 GABRA6 GAL GALNT6 GALNT9 GARIN4 GATA2 GBX2 GC GCM2 GCNT2 GCNT7 GCSAML GDNF GFI1 GGCX GGN GGTLC1 GIP GLI2 GMPPA GNA15 GON4L GP5 GP6 GPR108 GPR25 GPR32 GPR35 GPR62 GRB7 GRHL2 GSDMA GSDMD GSE1 GSX2 GTF3C5 H1-0 H1-1 H2AC1 H2AC14 H2AC15 H2AC16 H2AJ H2BC1 H2BC10 H2BC13 H2BC14 H2BC15 H2BC18 H2BC3 H2BC6 H2BC9 H3C1 H3C10 H3C13 H3C3 H3C6 H3C7 H3C8 H4C1 H4C6 HAAO HAVCR1 HBE1 HBG1 HCAR1 HCN1 HES3 HES5 HES7 HEXD HNRNPM HOXA5 HOXA6 HOXA7 HOXB1 HOXB3 HOXD3 HPDL HRAS HS3ST3B1 HSF4 HSH2D HSP90AB1 HSPA2 HSPG2 HTR3E ICAM3 IER3 IFNL4 IGF2BP3 IL32 IL36B INS-IGF2 INSRR IRAK3 IRF4 ITGAE ITGB2 ITPR3 ITPRIPL2 KANK2 KCNA5 KCNA7 KCNC1 KCNG3 KCNJ12 KCNJ15 KDM2B KIF2B KIR2DS4 KIR3DL1 KL KLF11 KLF14 KLF4 KLHDC3 KLHDC4 KLHDC7B KLHL12 KLK3 KNDC1 KPNA7 KRT25 KRT27 KRTAP17-1 KRTAP26-1 KRTAP6-2 KXD1 L1TD1 LACC1 LAIR1 LAIR2 LAMTOR4 LAT LDLRAD4 LHX1 LHX6 LILRA1 LILRA2 LILRB1 LILRB2 LILRB4 LIMD2 LINGO2 LMNTD2 LMTK1 LOXL1 LRBA LRRC14B LRRC56 LTB4R LTBP2 LVRN LYPD8 MAB21L2 MAFB MAL MAMDC2 MBP MCEMP1 MCF2L MDFI MEFV MEIOB MEOX2 METTL24 MIB2 MICB MISP MITD1 MLNR MMP25 MMP26 MN1 MPEG1 MROH2B MRPL43 MRPL55 MRPS17 MS4A14 MS4A15 MS4A3 MS4A4A MS4A6A MS4A7 MT1G MT1H MT1HL1 MTA3 MTUS2 MYL5 MYO1F NAA11 NAB2 NADK NAGPA NAPSA NBEA NCAM2 NDUFA13 NDUFAF1 NEUROG1 NFIX NIBAN3 NKX2-5 NKX6-2 NLRP11 NLRP2 NLRP3 NLRP4 NLRP7 NODAL NOSIP NPAP1 NPM2 NPRL3 NR2E1 NR2F6 NR4A2 NR5A1 NR5A2 NSD1 NTRK1 NUP214 NXNL1 OBP2A OLIG2 OOSP2 OR13C8 OR1C1 OR1G1 OR1I1 OR1M1 OR2G3 OR2G6 OR2T11 OR2T8 OR2Z1 OR3A2 OR4D11 OR4D6 OR4D9 OR51B4 OR51B5 OR51E1 OR51F1 OR51I2 OR51M1 OR52E8 OR56A4 OR5AP2 OR5D18 OR5M10 OR5M8 OR6B3 OR6K2 OR7C2 OR7D2 OR7G2 OR8H1 OR8K3 OR9A4 OR9G4 OR9G9 OTP OTX1 OVOL1 OXCT2 OXLD1 PABPN1L PARVB PAX5 PAX6 PAX7 PAX8 PCBP3 PCDHA13 PCDHA7 PCDHA8 PCDHGA10 PCDHGA11 PCDHGA5 PCDHGA6 PCDHGB3 PCDHGB5 PCDHGB7 PCIF1 PCP2 PCSK4 PDGFA PDGFRA PDPK1 PDPN PFKL PFN3 PGK2 PHOX2A PHOX2B PIGZ PIP5KL1 PISD PITX2 PLCZ1 PLEC PLEKHA2 PLEKHA7 PLEKHG5 PLIN2 PLIN4 PLK5 PLVAP PMPCA PNPLA2 POLR2E POM121L12 POTEC POTEH PPAN PPAN-P2RY11 PPP1R14D PPP1R3G PPP2R2C PRAME PRAP1 PRDM13 PRDM14 PRDM8 PRDM9 PROB1 PROCA1 PROP1 PRPF31 PRPH PRR15 PRR18 PRR22 PRR23C PRR30 PRRT1 PRRX2 PRSS16 PRSS27 PRTN3 PSAPL1 PSG9 PTPRN2 QTGAL RAB11FIP1 RAB34 RAB37 RAD51B RAMP1 RARG RARRES2 RASEF RASGEF1C RASSF10 RASSF7 RBFOX1 RBFOX3 RBM46 RCN1 RDH13 REG1B REXO1 RFPL4A RFX4 RFX8 RGPD8 RGS14 RIN1 RIN3 RIPK4 RNF166 RNF207 RNF224 RPL24 RPL32 RPL35A RPL7L1 RPP25 RPS11 RPS7 RPUSD1 RRP1 RTKN RTP5 RUNX3 S100A13 S100A8 S1PR4 SACK1E SACK1F SACK1H SART3 SCGB3A1 SCNN1D SECTM1 SEMA5B SEPHS2 SEPTIN10 SERPINA10 SERPINB13 SERPINB3 SERPINB4 SERPINB9 SFRP2 SHISA7 SHISA9 SIAH3 SIGIRR SIGLEC10 SIGLEC11 SIGLEC12 SIGLEC16 SIGLEC6 SIGLEC9 SIM1 SLC16A11 SLC16A8 SLC25A10 SLC25A23 SLC30A3 SLC34A3 SLC35D3 SLC35G2 SLC49A3 SLC4A8 SLC51A SLC6A18 SLC9C2 SLCO1A2 SLCO1B3 SLU7 SMU1 SNED1 SNRNP200 SNRNP35 SORBS3 SOWAHA SOWAHC SOX10 SOX18 SOX7 SPINT2 SPIRE1 SPON2 STAG3 STATH STX3 STX8 STXBP2 SYNJ2 SYT10 SYT6 SYTL1 TACSTD2 TAF1L TAF6 TAS1R3 TBC1D16 TBL3 TBR1 TBX15 TBXT TCEA3 TCF7 TDRD9 TEKT5 TERT TESMIN TET1 TEX101 TFPT TGFBR3L THSD7B TIGD3 TIMD4 TLE5 TM4SF19 TMC8 TMEM150B TMEM176A TMEM176B TMEM184A TMEM200B TMEM204 TMEM215 TMEM89 TNFRSF17 TNFRSF6B TNFSF14 TPTE TRADD TRH TRIL TRIM22 TRIM34 TRIM5 TRIM6 TRIML1 TRIML2 TRMT1 TRPC6 TRPM2 TRPV5 TSHZ2 TSSK2 TSSK6 TTC34 TTLL3 TUBA3C TUBGCP6 TWNK TXNRD1 UAP1L1 UBC UCN UCN3 UGT3A1 UPK1A UQCRHL USHBP1 USP17L1 USP35 USP6 UTS2R VAV1 VGLL2 VPS37B VSTM1 VSX1 VSX2 WDR90 WFIKKN2 WNT10A WNT11 WNT16 WNT2B WNT7B WWTR1 YJEFN3 ZAN ZAR1 ZC3H18 ZC3H3 ZDHHC11 ZGLP1 ZIC1 ZKSCAN5 ZNF14 ZNF257 ZNF445 ZNF492 ZNF511 ZNF562 ZNF668 ZNF710 ZNF735 ZNF77 ZPBP2 ZSCAN10
Column: vdae023_suppl_supplementary_table_s3.xlsx-Top_1000_Genes_By_JSD-DIPG-902

Genes (867): A4GALT ABCA7 ABCC9 ABO ABR ACSF2 ACTA1 ACTR3C ACTR6 ACVR2A ADAM12 ADAM33 ADAMTS13 ADAMTS15 ADAMTS20 ADAMTS5 ADAMTSL3 ADCY8 ADCYAP1 ADGRA1 ADGRA2 ADGRB1 ADGRD2 ADGRG1 ADM ADORA2A ADPRHL1 ADRA1A ADRA2B ADRA2C ADRB1 AGAP3 AHRR AJM1 AJUBA ALDH1A2 ALDH1A3 ALOX12 ALX1 ALX3 ALX4 AMIGO3 ANHX ANK1 ANKRD27 ANKRD30BL ANKRD53 ANKRD63 ANXA11 ANXA2 ANXA2R APBB1 AQP1 AQP12B AQP5 ARC ARHGAP29 ARHGAP9 ARHGEF17 ARSI ATOH1 ATP2C2 ATP8B1 ATP9B ATXN7L1 AXIN2 B4GALNT2 BAG3 BAIAP2L1 BARHL1 BARHL2 BARX2 BCL2L11 BCL6B BEAN1 BEGAIN BEST2 BHLHA9 BMP3 BMP4 BMP7 BMP8A BNC1 BNC2 BOLL C16orf86 C17orf107 C1QL2 C1QL4 C2 C2CD4B CABP7 CACNA1B CAMKK1 CAST CATSPERZ CAVIN1 CAVIN3 CBLN2 CBLN3 CBX4 CCDC163 CCDC8 CCNA1 CCNI2 CCNO CD14 CD7 CD8A CDC50B CDH12 CDH3 CDHR5 CDKN2A CDX2 CDYL CEBPA CELF4 CEP104 CEP170B CERKL CFB CGB8 CH25H CHAT CHRD CHRNB1 CIDEA CLDN11 CLDN5 CLDN7 CLDN9 CLEC14A CLIC1 CLIC6 CNIH3 COCH COL12A1 COL14A1 COL1A2 COL23A1 COL24A1 COL25A1 CORO6 COX7A1 COXFA4L2 CPEB1 CPNE5 CPNE8 CPT1A CPT1C CRABP1 CRACDL CRACR2B CRIP1 CRIPTO CRYBA2 CRYBG1 CTDSP1 CXCL12 CXCL16 CXCR4 CYB561 CYB5R2 CYBA CYP1B1 CYP26A1 CYP26B1 CYP26C1 CYSRT1 DAO DBX1 DBX2 DCHS2 DDN DENND1C DFFB DGCR6 DIP2C DLK1 DLX1 DLX5 DLX6 DMRT1 DMRT2 DMRT3 DMRTA2 DNAAF5 DNAJC22 DNASE1L2 DNLZ DOC2A DOC2B DOK7 DPP7 DRAXIN DRD1 DRD4 DRD5 DSP DUSP2 DYNC2I2 DYSF EBF2 ECRG4 EFHD1 EFNB2 EIF4E3 ELFN2 EML2 EMX2 ENC1 ENKD1 EOMES EPHA10 EPHB4 EPHX3 EPS8L2 ESAM ESPN ESRP1 ESRP2 ESRRG ESYT3 EVA1B EVC2 EVX1 EVX2 EYA4 EZR F2RL1 FABP5 FAM163A FAM181A FAM217B FAM43B FAM50B FBXL8 FCRL1 FERD3L FEZF1 FEZF2 FGF17 FLI1 FLNC FLOT1 FLT1 FNDC10 FOXA1 FOXA2 FOXB1 FOXB2 FOXC2 FOXD3 FOXE1 FOXG1 FOXH1 FOXI2 FOXI3 FOXJ1 FOXL1 FOXQ1 FRAT1 FRZB FSCN2 FUT4 FXYD7 FZD10 FZD2 FZD5 FZD7 FZD8 GAD1 GAD2 GAK GAL GALNT17 GALNT3 GALNT6 GALR3 GAS7 GATA3 GATA6 GBX2 GCM2 GDNF GFI1 GFRA2 GHSR GIP GJB2 GJB6 GJD3 GLI2 GLTPD2 GMPPA GNA14 GON4L GP5 GPR157 GPR25 GPR27 GPR37 GPRC5C GPRIN2 GRB7 GRHL2 GRIN2A GSC GSE1 GSN GSX2 GUCY2D H1-0 H1-1 H2AC14 H2AC16 H2AJ H2BC13 H2BC14 H2BC18 H2BC3 H3C10 H3C13 H3C3 H3C6 H4C6 HAND1 HAND2 HCAR1 HCN4 HES3 HES5 HEY2 HLF HLX HMX2 HNF1B HNRNPF HOXA1 HOXA10 HOXA2 HOXA4 HOXA5 HOXA7 HOXA9 HOXB1 HOXB2 HOXB3 HOXB4 HOXB8 HOXC10 HOXC13 HOXD1 HOXD12 HOXD3 HOXD4 HOXD8 HOXD9 HPCAL1 HPDL HPSE2 HRAS HS3ST3A1 HS3ST3B1 HSD11B2 HSF4 HSPA2 HTR1A HYLS1 IER3 IGDCC3 IGDCC4 IGF2BP1 IGFBPL1 IL36R INPP5F IRF4 IRF5 IRF7 IRX4 ISL1 ISL2 ISM1 ISM2 ITGB2 IZUMO1 JAG2 JUP KASH5 KAZALD1 KCNA3 KCNA4 KCNA5 KCNA7 KCNG3 KCNH3 KCNIP2 KCNJ12 KCNJ3 KCNK9 KCNN1 KCNS3 KCTD1 KCTD14 KDM2B KHNYN KIF12 KIR3DL1 KL KLF11 KLF2 KLF4 KLHL35 KLK1 KLK3 KLRG2 KREMEN1 KRT19 KRT7 KRTAP10-8 KYAT3 L1TD1 L3MBTL1 LAIR1 LAIR2 LAMB1 LARGE2 LBX1 LBX2 LDLRAD4 LEF1 LFNG LGALS3 LHX1 LHX6 LHX8 LHX9 LILRA2 LILRB1 LILRB2 LILRB5 LIMD1 LIMD2 LINGO2 LKAAEAR1 LMTK1 LMX1A LOXL2 LPAR1 LPAR2 LRAT LRBA LRRC10B LRRC3B LRRC56 LRRTM1 LTBP2 MAB21L2 MAD2L2 MAFB MAFK MAL MAMDC2 MAP3K8 MATN4 MCF2L MDFI MED16 MEGF10 MEOX2 METTL24 MFAP2 MGA MGARP MISP MKX MLLT6 MLNR MMACHC MMP25 MN1 MOB2 MOCOS MOV10L1 MRC2 MS4A3 MSC MSX1 MT1G MT1H MTA3 MYL12A MYO15B MYO1C MYOD1 MYRIP MYT1 NBEA NDUFS6 NEFL NEFM NELL1 NEUROD1 NGEF NHERF1 NKX2-1 NKX2-3 NKX2-5 NKX2-6 NKX2-8 NKX6-2 NLRP7 NNAT NODAL NOS1 NOTUM NPAS1 NPAS2 NPBWR1 NPM1 NPM2 NPTX2 NPY NR2E1 NR2F6 NR3C1 NR4A2 NR5A1 NR5A2 NRN1 NXNL2 ODAD1 OLFM1 OLIG3 ONECUT2 OPLAH OPRL1 OR1G1 OR2Y1 OR7G1 OSBPL9 OSR2 OTP OTX1 OTX2 OXTR PAPLN PAQR4 PAX1 PAX3 PAX6 PAX7 PAX8 PAX9 PBX4 PCBP3 PCDHA10 PCDHA13 PCDHA3 PCDHA4 PCDHA5 PCDHA6 PCDHA7 PCDHA8 PCDHA9 PCDHAC1 PCDHB11 PCDHB12 PCDHB15 PCDHB3 PCDHB4 PCDHB6 PCDHGA10 PCDHGA11 PCDHGA12 PCDHGA2 PCDHGA3 PCDHGA5 PCDHGA6 PCDHGA7 PCDHGA8 PCDHGA9 PCDHGB1 PCDHGB3 PCDHGB4 PCDHGB5 PCDHGB6 PCDHGB7 PCDHGC3 PCDHGC4 PCSK6 PCSK9 PDGFA PDGFB PDLIM2 PDLIM4 PDPN PDX1 PEAK3 PEAR1 PENK PER1 PHOX2A PHOX2B PIEZO2 PIGZ PIP5KL1 PITX1 PITX2 PIWIL4 PLEC PLEKHA2 PLEKHA7 PLEKHF1 PLEKHG5 PLIN2 PLLP PLVAP PMP22 PNMA8B PNMT PNPLA2 POLR2E POM121L2 POU4F2 POU4F3 PPP1R3D PRAC2 PRAP1 PRDM12 PRDM13 PRDM14 PRDM16 PRDM6 PRKCH PRKCZ PROB1 PROCA1 PROP1 PRPH PRR15 PRRX2 PRSS16 PSG8 PTGER1 PTGER3 PTGER4 PTGR3 PTTG1IP RAB11FIP1 RAB11FIP4 RAB34 RARG RARRES2 RASGEF1C RASGRP2 RASIP1 RASL10A RASSF10 RAX RBMXL1 RBPJL RCAN3 RCN1 RFPL2 RFX4 RGS10 RGS12 RGS9BP RILP RIPK4 RIPOR1 RIPPLY3 RNF207 RNF224 ROBO3 ROR2 RPP25 RPRML RRBP1 RSPO2 RTKN RTP5 RUNX2 RUNX3 RUSC1 RXFP3 RXRA S100A10 SACK1F SACK1G SAMD11 SARDH SATB2 SECTM1 SEMA4C SEPTIN10 SEPTIN9 SERPINB9 SFMBT2 SFRP1 SGPP2 SHH SHISA2 SHISA3 SHISA6 SHISA7 SHISA8 SHOX2 SIGLEC11 SIGLEC16 SIM1 SIM2 SIX1 SIX2 SIX6 SKOR1 SKOR2 SLC10A4 SLC13A5 SLC16A11 SLC16A12 SLC16A3 SLC18A3 SLC19A1 SLC25A10 SLC25A25 SLC27A1 SLC32A1 SLC34A3 SLC35D3 SLC35F3 SLC40A1 SLC4A11 SLC4A2 SLC4A8 SLC67A1 SLC6A4 SLFN12L SLFN13 SLIT1 SLIT3 SMIM1 SNAPC2 SNTG2 SOCS1 SOCS3 SOWAHA SOWAHC SOX10 SOX14 SOX17 SOX7 SP8 SPHKAP SPIRE1 SPMIP6 SPON2 SPTBN1 SRCIN1 SRD5A2 SRGN SSH1 SSTR1 ST6GALNAC2 ST8SIA2 STAG3 STK3 STXBP2 SYNJ2 SYT6 TAC1 TACSTD2 TAFA4 TAL1 TAS1R3 TBC1D24 TBR1 TBX1 TBX15 TBX2 TBX20 TBX3 TBX4 TBX5 TBXT TCF24 TCF7 TCF7L1 TCF7L2 TEAD3 TESMIN TEX101 TFAP2A TFAP2C TGFBR3L THBD TIGD3 TLE5 TLX2 TLX3 TMC4 TMEM102 TMEM176A TMEM176B TMEM190 TMEM200B TMEM37 TNFSF14 TOR4A TOX2 TP73 TPBG TRADD TRH TRIL TRIM58 TRPM2 TTC12 TTC34 TTLL10 TTYH2 TUBA4A TUBA4B TUBB6 UAP1L1 UCN ULBP1 UNCX VAX1 VGLL2 VMO1 VPS37B VSIG2 VSTM2L VSX1 VSX2 WDR97 WFDC2 WHRN WNK4 WNT10A WNT10B WNT11 WNT16 WNT2B WNT3 WNT5A WNT6 WNT7B WRAP73 WT1 WWTR1 ZBTB42 ZFHX4 ZFP42 ZFP64 ZIC1 ZIC2 ZIC4 ZMYND15 ZNF257 ZNF276 ZNF710 ZPBP2 ZYG11A
Column: vdae023_suppl_supplementary_table_s3.xlsx-DIPG-717_GSEA_C2-Unnamed_1

Genes (867): A4GALT ABCA7 ABCC9 ABO ABR ACSF2 ACTA1 ACTR3C ACTR6 ACVR2A ADAM12 ADAM33 ADAMTS13 ADAMTS15 ADAMTS20 ADAMTS5 ADAMTSL3 ADCY8 ADCYAP1 ADGRA1 ADGRA2 ADGRB1 ADGRD2 ADGRG1 ADM ADORA2A ADPRHL1 ADRA1A ADRA2B ADRA2C ADRB1 AGAP3 AHRR AJM1 AJUBA ALDH1A2 ALDH1A3 ALOX12 ALX1 ALX3 ALX4 AMIGO3 ANHX ANK1 ANKRD27 ANKRD30BL ANKRD53 ANKRD63 ANXA11 ANXA2 ANXA2R APBB1 AQP1 AQP12B AQP5 ARC ARHGAP29 ARHGAP9 ARHGEF17 ARSI ATOH1 ATP2C2 ATP8B1 ATP9B ATXN7L1 AXIN2 B4GALNT2 BAG3 BAIAP2L1 BARHL1 BARHL2 BARX2 BCL2L11 BCL6B BEAN1 BEGAIN BEST2 BHLHA9 BMP3 BMP4 BMP7 BMP8A BNC1 BNC2 BOLL C16orf86 C17orf107 C1QL2 C1QL4 C2CD4B C5 CABP7 CACNA1B CAMKK1 CAST CATSPERZ CAVIN1 CAVIN3 CBLN2 CBLN3 CBX4 CCDC163 CCDC8 CCNA1 CCNI2 CCNO CD14 CD7 CD8A CDC50B CDH12 CDH3 CDHR5 CDKN2A CDX2 CDYL CEBPA CELF4 CEP104 CEP170B CERKL CFB CGB8 CH25H CHAT CHRD CHRNB1 CIDEA CLDN11 CLDN5 CLDN7 CLDN9 CLEC14A CLIC1 CLIC6 CNIH3 COCH COL12A1 COL14A1 COL1A2 COL23A1 COL24A1 COL25A1 CORO6 COX7A1 COXFA4L2 CPEB1 CPNE5 CPNE8 CPT1A CPT1C CRABP1 CRACDL CRACR2B CRIP1 CRIPTO CRYBA2 CRYBG1 CTDSP1 CXCL12 CXCL16 CXCR4 CYB561 CYB5R2 CYBA CYP1B1 CYP26A1 CYP26B1 CYP26C1 CYSRT1 DAO DBX1 DBX2 DCHS2 DDN DENND1C DFFB DGCR6 DIP2C DLK1 DLX1 DLX5 DLX6 DMRT1 DMRT2 DMRT3 DMRTA2 DNAAF5 DNAJC22 DNASE1L2 DNLZ DOC2A DOC2B DOK7 DPP7 DRAXIN DRD1 DRD4 DRD5 DSP DUSP2 DYNC2I2 DYSF EBF2 ECRG4 EFHD1 EFNB2 EIF4E3 ELFN2 EML2 EMX2 ENC1 ENKD1 EOMES EPHA10 EPHB4 EPHX3 EPS8L2 ESAM ESPN ESRP1 ESRP2 ESRRG ESYT3 EVA1B EVC2 EVX1 EVX2 EYA4 EZR F2RL1 FABP5 FAM163A FAM181A FAM217B FAM43B FAM50B FBXL8 FCRL1 FERD3L FEZF1 FEZF2 FGF17 FLI1 FLNC FLOT1 FLT1 FNDC10 FOXA1 FOXA2 FOXB1 FOXB2 FOXC2 FOXD3 FOXE1 FOXG1 FOXH1 FOXI2 FOXI3 FOXJ1 FOXL1 FOXQ1 FRAT1 FRZB FSCN2 FUT4 FXYD7 FZD10 FZD2 FZD5 FZD7 FZD8 GAD1 GAD2 GAK GAL GALNT17 GALNT3 GALNT6 GALR3 GAS7 GATA3 GATA6 GBX2 GCM2 GDNF GFI1 GFRA2 GHSR GIP GJB2 GJB6 GJD3 GLI2 GLTPD2 GMPPA GNA14 GON4L GP5 GPR157 GPR25 GPR27 GPR37 GPRC5C GPRIN2 GRB7 GRHL2 GRIN2A GSC GSE1 GSN GSX2 GUCY2D H1-0 H1-1 H2AC14 H2AC16 H2AJ H2BC13 H2BC14 H2BC18 H2BC3 H3C10 H3C13 H3C3 H3C6 H4C6 HAND1 HAND2 HCAR1 HCN4 HES3 HES5 HEY2 HLF HLX HMX2 HNF1B HNRNPF HOXA1 HOXA10 HOXA2 HOXA4 HOXA5 HOXA7 HOXA9 HOXB1 HOXB2 HOXB3 HOXB4 HOXB8 HOXC10 HOXC13 HOXD1 HOXD12 HOXD3 HOXD4 HOXD8 HOXD9 HPCAL1 HPDL HPSE2 HRAS HS3ST3A1 HS3ST3B1 HSD11B2 HSF4 HSPA2 HTR1A HYLS1 IER3 IGDCC3 IGDCC4 IGF2BP1 IGFBPL1 IL36R INPP5F IRF4 IRF5 IRF7 IRX4 ISL1 ISL2 ISM1 ISM2 ITGB2 IZUMO1 JAG2 JUP KASH5 KAZALD1 KCNA3 KCNA4 KCNA5 KCNA7 KCNG3 KCNH3 KCNIP2 KCNJ12 KCNJ3 KCNK9 KCNN1 KCNS3 KCTD1 KCTD14 KDM2B KHNYN KIF12 KIR3DL1 KL KLF11 KLF2 KLF4 KLHL35 KLK1 KLK3 KLRG2 KREMEN1 KRT19 KRT7 KRTAP10-8 KYAT3 L1TD1 L3MBTL1 LAIR1 LAIR2 LAMB1 LARGE2 LBX1 LBX2 LDLRAD4 LEF1 LFNG LGALS3 LHX1 LHX6 LHX8 LHX9 LILRA2 LILRB1 LILRB2 LILRB5 LIMD1 LIMD2 LINGO2 LKAAEAR1 LMTK1 LMX1A LOXL2 LPAR1 LPAR2 LRAT LRBA LRRC10B LRRC3B LRRC56 LRRTM1 LTBP2 MAB21L2 MAD2L2 MAFB MAFK MAL MAMDC2 MAP3K8 MATN4 MCF2L MDFI MED16 MEGF10 MEOX2 METTL24 MFAP2 MGA MGARP MISP MKX MLLT6 MLNR MMACHC MMP25 MN1 MOB2 MOCOS MOV10L1 MRC2 MS4A3 MSC MSX1 MT1G MT1H MTA3 MYL12A MYO15B MYO1C MYOD1 MYRIP MYT1 NBEA NDUFS6 NEFL NEFM NELL1 NEUROD1 NGEF NHERF1 NKX2-1 NKX2-3 NKX2-5 NKX2-6 NKX2-8 NKX6-2 NLRP7 NNAT NODAL NOS1 NOTUM NPAS1 NPAS2 NPBWR1 NPM1 NPM2 NPTX2 NPY NR2E1 NR2F6 NR3C1 NR4A2 NR5A1 NR5A2 NRN1 NXNL2 ODAD1 OLFM1 OLIG3 ONECUT2 OPLAH OPRL1 OR1G1 OR2Y1 OR7G1 OSBPL9 OSR2 OTP OTX1 OTX2 OXTR PAPLN PAQR4 PAX1 PAX3 PAX6 PAX7 PAX8 PAX9 PBX4 PCBP3 PCDHA10 PCDHA13 PCDHA3 PCDHA4 PCDHA5 PCDHA6 PCDHA7 PCDHA8 PCDHA9 PCDHAC1 PCDHB11 PCDHB12 PCDHB15 PCDHB3 PCDHB4 PCDHB6 PCDHGA10 PCDHGA11 PCDHGA12 PCDHGA2 PCDHGA3 PCDHGA5 PCDHGA6 PCDHGA7 PCDHGA8 PCDHGA9 PCDHGB1 PCDHGB3 PCDHGB4 PCDHGB5 PCDHGB6 PCDHGB7 PCDHGC3 PCDHGC4 PCSK6 PCSK9 PDGFA PDGFB PDLIM2 PDLIM4 PDPN PDX1 PEAK3 PEAR1 PENK PER1 PHOX2A PHOX2B PIEZO2 PIGZ PIP5KL1 PITX1 PITX2 PIWIL4 PLEC PLEKHA2 PLEKHA7 PLEKHF1 PLEKHG5 PLIN2 PLLP PLVAP PMP22 PNMA8B PNMT PNPLA2 POLR2E POM121L2 POU4F2 POU4F3 PPP1R3D PRAC2 PRAP1 PRDM12 PRDM13 PRDM14 PRDM16 PRDM6 PRKCH PRKCZ PROB1 PROCA1 PROP1 PRPH PRR15 PRRX2 PRSS16 PSG8 PTGER1 PTGER3 PTGER4 PTGR3 PTTG1IP RAB11FIP1 RAB11FIP4 RAB34 RARG RARRES2 RASGEF1C RASGRP2 RASIP1 RASL10A RASSF10 RAX RBMXL1 RBPJL RCAN3 RCN1 RFPL2 RFX4 RGS10 RGS12 RGS9BP RILP RIPK4 RIPOR1 RIPPLY3 RNF207 RNF224 ROBO3 ROR2 RPP25 RPRML RRBP1 RSPO2 RTKN RTP5 RUNX2 RUNX3 RUSC1 RXFP3 RXRA S100A10 SACK1F SACK1G SAMD11 SARDH SATB2 SECTM1 SEMA4C SEPTIN10 SEPTIN9 SERPINB9 SFMBT2 SFRP1 SGPP2 SHH SHISA2 SHISA3 SHISA6 SHISA7 SHISA8 SHOX2 SIGLEC11 SIGLEC16 SIM1 SIM2 SIX1 SIX2 SIX6 SKOR1 SKOR2 SLC10A4 SLC13A5 SLC16A11 SLC16A12 SLC16A3 SLC18A3 SLC19A1 SLC25A10 SLC25A25 SLC27A1 SLC32A1 SLC34A3 SLC35D3 SLC35F3 SLC40A1 SLC4A11 SLC4A2 SLC4A8 SLC67A1 SLC6A4 SLFN12L SLFN13 SLIT1 SLIT3 SMIM1 SNAPC2 SNTG2 SOCS1 SOCS3 SOWAHA SOWAHC SOX10 SOX14 SOX17 SOX7 SP8 SPHKAP SPIRE1 SPMIP6 SPON2 SPTBN1 SRCIN1 SRD5A2 SRGN SSH1 SSTR1 ST6GALNAC2 ST8SIA2 STAG3 STK3 STXBP2 SYNJ2 SYT6 TAC1 TACSTD2 TAFA4 TAL1 TAS1R3 TBC1D24 TBR1 TBX1 TBX15 TBX2 TBX20 TBX3 TBX4 TBX5 TBXT TCF24 TCF7 TCF7L1 TCF7L2 TEAD3 TESMIN TEX101 TFAP2A TFAP2C TGFBR3L THBD TIGD3 TLE5 TLX2 TLX3 TMC4 TMEM102 TMEM176A TMEM176B TMEM190 TMEM200B TMEM37 TNFSF14 TOR4A TOX2 TP73 TPBG TRADD TRH TRIL TRIM58 TRPM2 TTC12 TTC34 TTLL10 TTYH2 TUBA4A TUBA4B TUBB6 UAP1L1 UCN ULBP1 UNCX VAX1 VGLL2 VMO1 VPS37B VSIG2 VSTM2L VSX1 VSX2 WDR97 WFDC2 WHRN WNK4 WNT10A WNT10B WNT11 WNT16 WNT2B WNT3 WNT5A WNT6 WNT7B WRAP73 WT1 WWTR1 ZBTB42 ZFHX4 ZFP42 ZFP64 ZIC1 ZIC2 ZIC4 ZMYND15 ZNF257 ZNF276 ZNF710 ZPBP2 ZYG11A
Column: vdae023_suppl_supplementary_table_s3.xlsx-DIPG-717_GSEA_C5-Unnamed_1

Genes (772): AADAC ABCA7 ABCF2 ABCG2 ACACA ACACB ACAD9 ACE ACIN1 ACOXL ACTBL2 ACTL7B ACTR8 ADA2 ADAD1 ADAM2 ADAMTS13 ADAMTS20 ADAMTSL1 ADAMTSL3 ADGRF5 ADM ADRA1A ADSL AFF3 AGA AGO1 AGXT AGXT2 AKR1C3 AKR1D1 AKR1E2 ALOX12 ALOX5AP ANGPTL3 ANKRD10 ANKRD61 ANKS3 ANKUB1 ANXA2R AP1M2 AP3M2 APOBEC1 ARHGAP17 ARHGAP25 ARHGAP8 ARPC2 ARRDC5 ATAD3B ATG14 ATG4B ATP10B ATP11B ATP2A1 ATP2A2 ATP2B4 ATXN2L AVIL BABAM2 BAK1 BANP BAP1 BBOF1 BBS1 BBS9 BLTP3A BMAL1 BNC2 BNIP1 BOC BPTF BRDT C1QTNF7 C4BPA C4BPB C6 C9orf57 CALHM6 CAMTA1 CAPRIN2 CAPZA3 CASP10 CASP2 CASP8 CATSPERB CATSPERH CATSPERZ CC2D1B CCDC185 CCDC82 CCDC85C CCDC91 CCL20 CCL28 CCN6 CCNL2 CCNY CCR6 CD14 CD22 CD37 CD44 CDKN3 CDON CDRT15L2 CDS2 CDYL CELSR3 CEP290 CES3 CFAP20DC CFAP91 CFAP96 CFHR2 CHD8 CHID1 CHMP7 CHODL CLASRP CLDN11 CLDN5 CLDN8 CLEC2A CLEC4C CLIC5 CLIP1 CLPS CLPTM1L CLRN1 CLSTN3 CMPK2 CNGA3 CNOT3 CNTNAP4 COL24A1 COL6A3 COPS5 COQ9 COX7B2 CPAP CPNE1 CPNE5 CPNE8 CPSF6 CPT1C CR2 CRYGB CTAGE1 CTDSP1 CUBN CUL4A CUL7 CXCR4 CYP11A1 CYP26B1 CYREN DBX1 DCLRE1C DCST1 DCST2 DDI1 DDX11 DDX4 DDX55 DEFA4 DGCR8 DHRS2 DHRS9 DHX15 DLEC1 DLG2 DMTF1 DNAH10 DNAH17 DNAH3 DNAJB7 DNMT1 DOCK5 DOCK7 DPEP2 DPEP3 DPPA3 DPRX DQX1 DRC9 DUS1L DUSP10 DUSP22 DVL2 DVL3 EBLN1 EFCAB6 EFHD1 EFNB2 EGR3 EIF2A EIF2AK1 EIF3A EIF3D EIF4E3 EIF5B ELAC2 ELP1 EMC1 ENC1 ENTPD4 EPB41L5 EPHX2 EPS8L3 ERCC2 ERCC3 ERG ERVV-1 ESR1 ESR2 ETF1 F2RL1 FAM149B1 FAM170B FAM193A FAM194C FAM209A FAM209B FAM20A FAM234A FAM3D FAM53B FASTKD4 FAT4 FBF1 FBRS FBXL13 FBXL5 FBXO10 FBXO11 FBXO42 FBXW11 FBXW9 FCAMR FERD3L FGD5 FGF12 FHAD1 FKBP15 FLAD1 FNDC1 FOXB1 FOXL1 FRAT1 FRMD1 FRMD4A FRMD4B FRMPD2 FUS FUT5 FYRD1 FZD10 FZD2 FZD7 GABRR1 GARIN4 GATA2 GBA2 GBP7 GBX2 GCM1 GCM2 GCNT1 GCNT2 GCNT7 GDA GDNF GFRA2 GHITM GIMAP7 GK2 GLB1L GNAT3 GNG2 GOLGA3 GON4L GPATCH1 GPBP1L1 GPR27 GPRC5B GPRC5D GRAMD1A GSDMC GSN GSX2 GTF2H5 H2AC1 H2AC16 H2BC1 H2BC13 H3C10 HAVCR1 HCLS1 HDAC9 HES3 HES7 HEXB HHLA2 HMGA2 HNRNPF HNRNPL HNRNPM HORMAD1 HOXA1 HOXA7 HOXB3 HOXB5 HOXB6 HOXC5 HOXD1 HOXD3 HRAS HSF4 HSPA2 HTR3D IDO2 IER3 IFNL4 IGSF5 IKBKB IL17F IL18RAP IL1R1 IL1RN IL22 IL23R IL2RA IL31RA IL37 IL40 IL5RA INPP4B INSL4 IPO11 IRAG1 ITGA7 ITPR1 ITPRID1 KARS1 KAT14 KCNG3 KCNJ1 KDM2A KDM2B KDM4E KDM8 KHDC3L KIAA1217 KIDINS220 KIF23 KIF2B KIF6 KL KLF2 KLF4 KLHDC4 KLHL12 KLRD1 KPNA7 KRI1 KRT16 KRT27 KRT36 KRT37 KRT82 KRTAP17-1 KRTAP19-3 KRTAP19-5 KRTAP19-6 KRTAP24-1 KRTAP26-1 KRTAP6-2 KRTAP8-1 KRTAP9-2 L1TD1 LAMB1 LEUTX LIMK1 LIPF LMNTD1 LMO7 LOXHD1 LRBA LRRC18 LRRC30 LRRC3B LRRC3C LRRC56 LRRC72 LRSAM1 LTBP2 LUC7L LVRN LY6G5B LY6G6C LY9 LYG2 MAB21L2 MACROD2 MAL MAP3K9 MARCHF8 MARF1 MAU2 MBOAT4 MDFI MED25 MEIOSIN MEOX2 MEP1A MET METTL3 MFN1 MGA MGAM MMP1 MMP26 MROH8 MRPL36 MRPS17 MSR1 MT1HL1 MTA3 MTFR1 MTMR14 MTUS2 MYH13 MYO10 MYOCD MYZAP NAA11 NAA60 NACA2 NADK NAGPA NANOGNB NAT1 NBEA NCSTN NDST2 NDUFS6 NETO2 NEURL3 NFATC2IP NFRKB NIBAN3 NIPBL NKAIN2 NKX2-6 NLRC3 NLRP2 NLRP3 NOP53 NSD2 NUCB2 NUTM1 OCIAD1 ODAD3 ODF1 OOEP OR10G4 OR10P1 OR11A1 OR12D2 OR2A12 OR2A7 OR2AE1 OR2AG2 OR2K2 OR2Y1 OR4D9 OR6C75 OR6M1 OR8B2 OR8B4 OSBPL7 P4HB PARPBP PAX6 PBRM1 PCBP2 PCCB PCIF1 PDE11A PDE6C PDGFA PDPR PDZD2 PGS1 PHC3 PHF2 PHOX2B PIGR PIGS PITPNM1 PLCL2 PLCZ1 PLIN2 PMPCA PMPCB PMS1 PMS2 PNLDC1 POLH POLR2M PON1 PON3 POTEE POTEF PPBP PPEF2 PPIE PPP1R14D PPP1R3B PPP2R1A PPP2R2A PPP2R5D PPP6R3 PPRC1 PRDM13 PRDM8 PRMT7 PRMT8 PROB1 PROCA1 PROS1 PRPF40B PRR15 PRRC2B PRSS53 PTCD3 PTCRA PTK2 PTK7 QTGAL QTRT2 RAB11FIP1 RAB19 RALGDS RASSF1 RASSF2 RBM22 RBM39 RBM46 RBM5 RCAN3 REC114 RELA RFX4 RGS20 RHPN2 RMDN2 RMND5B RNASE11 RNASE12 RNF148 RNF167 RNF17 ROBO3 ROPN1B RPE RPGRIP1 RPP25 RREB1 RRN3 RRP1 RRP1B RUSF1 RYR2 SACK1A SACK1H SACS SAG SAP130 SART3 SATB2 SCP2D1 SEC16A SELE SERAC1 SERPINA10 SERPINB13 SERPINB5 SFMBT2 SGIP1 SHISA7 SKOR1 SLC14A2 SLC16A11 SLC17A2 SLC22A12 SLC25A16 SLC25A26 SLC25A31 SLC27A6 SLC2A9 SLC35E2B SLC3A1 SLC47A1 SLC6A16 SLC6A2 SLC6A20 SLC9C2 SLCO1B3 SMARCA4 SMCO1 SMG1 SMIM31 SMYD3 SNAPC5 SNIP1 SNRNP200 SNRPC SNTG2 SOX30 SP5 SPATA31D1 SPIC SPINT2 SPIRE1 SRCAP ST7L STEAP2 STK17B STYXL1 SULT2A1 SUN3 SUPT5H SYCP1 SYCP2L SYK SYTL1 TACC2 TADA3 TAF6 TAFA4 TARP TAS2R31 TAS2R40 TBC1D26 TBC1D8 TBL3 TBX20 TBXT TCOF1 TDRD9 TEAD3 TEKT5 TEP1 TEX10 TEX101 TFAP2B TFAP2D TFG TGFBR3 TGFBR3L THOC5 THSD4 THSD7B TIMD4 TIMM50 TMC5 TMC8 TMCC1 TMCO6 TMED1 TMEM150B TMEM163 TMEM17 TMEM200B TMEM265 TMEM59 TMEM89 TMPRSS12 TMPRSS3 TNFRSF11A TNFRSF17 TNIP2 TNIP3 TNP2 TNRC6A TOP3B TOX2 TPM3 TPRX1 TRABD2A TRAP1 TRIL TRIM22 TRIM34 TRIM43B TRIML2 TRMT1 TRMT44 TRPV1 TRPV6 TSHZ2 TSNAXIP1 TSPO2 TTC17 TTC3 TTN TUBG2 TXNRD1 UBAP2 UBR4 UGT1A10 UGT1A6 UGT1A7 UNC5D UQCRHL URI1 UROS USP33 USP36 USP42 UTP4 UVRAG VARS1 VARS2 VPS25 WDFY4 WDR90 WFDC2 WFS1 WIPI2 WNT6 WTAP WWTR1 XPNPEP3 XRRA1 YAP1 YARS1 ZAN ZC3H13 ZC3H18 ZFP2 ZFP64 ZIC4 ZMAT2 ZMYM2 ZNF114 ZNF202 ZNF213 ZNF215 ZNF286A ZNF320 ZNF33B ZNF492 ZNF496 ZNF534 ZNF541 ZNF562 ZNF586 ZNF638 ZNF655 ZNF7 ZNF705A ZNF789 ZNF80 ZNF821 ZNF839 ZP2 ZP3 ZSCAN32 ZSWIM8 ZZEF1
Column: vdae023_suppl_supplementary_table_s4.xlsx-Sheet1-DIPG-691

Genes (830): ABCC9 ACADM ACBD3 ACIN1 ACSF2 ACSM4 ACTA1 ACTL7B ADAM2 ADAM29 ADAMDEC1 ADAMTS13 ADAMTS5 ADGRG1 ADH1C ADH6 ADM ADRA1A ADSL AGAP2 AGXT2 AJM1 AKAP10 AKR1C4 ALDH1A2 ALX1 AMER2 ANAPC16 ANKMY1 ANKRD10 ANXA2 ANXA2R AP1M2 APCS APOBEC1 ARHGAP17 ARHGAP25 ARHGDIB ARHGEF10L ARMH4 ARRDC3 ARSI ASCC1 ASS1 ATAT1 ATIC ATOH1 ATXN2L AXIN2 BABAM2 BACE1 BAHCC1 BAIAP2 BAIAP3 BARHL1 BARHL2 BARX2 BCL2L11 BCL6 BCL6B BCL9 BCR BMP4 BMP7 BNC1 BNIP3L BOC BPTF BTBD17 BTNL8 C11orf87 C12orf76 C17orf75 C1QTNF7 C1orf122 C4BPA C6 CABS1 CACNA1B CAPZA3 CARD8 CASP10 CASP2 CATSPERZ CC2D1B CCDC190 CCDC8 CCDC82 CCDC85C CCM2 CCNH CCNO CD163L1 CD37 CD69 CDCA3 CDH3 CDKN3 CDX2 CEBPA CEP97 CERKL CFAP20DC CFHR2 CHAT CHD8 CHODL CHRD CIT CLASRP CLDN10 CLDN11 CLDN5 CLEC4C CLIC6 CLPS CNDP2 CNGA3 CNMD CNN2 CNR1 CNTN4 COG5 COL12A1 COL24A1 COL6A3 COP1 COPS5 CORO6 COXFA4L2 CPNE8 CR2 CRABP1 CRACR2B CRIP2 CRISP1 CRMP1 CRP CRYBA2 CSF1R CTDSP1 CTNNA1 CTTN CXCL12 CXCR4 CYB5D1 CYLD CYP26B1 CYP4B1 CYREN DAO DAPP1 DBX1 DDAH2 DDN DDR1 DDX55 DEFA4 DHRS9 DLX1 DLX2 DLX5 DLX6 DMRT1 DMRT2 DMRTA2 DNAJB7 DNAJC22 DNASE1L2 DOCK8 DPEP2 DPPA2 DPPA3 DPRX DPYSL4 DSC3 DSG1 DSP DUS4L DUSP10 DUSP22 DYNC2I1 EBF2 EBF3 EFNA3 EFNA4 EFNB2 EFS EGR3 EIF3D EMC1 EMCN EML2 EMX1 EMX2 EN1 ENPP2 ENY2 EOMES EPB41L4B EPB41L5 EPHX3 ERCC3 ERG ERVV-1 ESAM ESR1 ESRP2 ESRRG ETF1 ETV7 EVA1B EVX2 FAM107B FAM13A FAM167A FASTKD4 FAT4 FBRS FBXL5 FBXL8 FBXO11 FBXW9 FCRL1 FCRL2 FCRL3 FERD3L FEZF1 FEZF2 FGF11 FGF12 FKBP15 FLAD1 FLI1 FLNC FLOT1 FN3K FOXA1 FOXA2 FOXB1 FOXB2 FOXC2 FOXD2 FOXD3 FOXD4L1 FOXE1 FOXG1 FOXI2 FOXJ1 FOXL1 FRMD4B FRZB FUS FUT5 FZD1 FZD10 FZD2 FZD7 GAD1 GAD2 GALNT6 GATA2 GATA3 GATA4 GATA6 GBA2 GBX2 GC GCM2 GCNT2 GCSAML GDA GDF6 GDF7 GFI1 GGN GHITM GIMAP7 GMPPA GOLGA7B GPM6A GPR62 GPR65 GPRC5B GRB7 GREB1 GRHL2 GSC GSX1 GTF2H5 GUCA1C GULP1 H2AC1 H2AC16 H2BC1 H2BC13 H3C10 H3C6 HAND1 HAND2 HAVCR1 HCN1 HES3 HES5 HES7 HEXB HHIP HIVEP3 HLX HMX1 HMX3 HNF4G HNRNPL HOXA1 HOXA11 HOXA13 HOXA2 HOXA3 HOXA4 HOXA5 HOXA6 HOXA9 HOXB2 HOXB3 HOXB4 HOXB5 HOXB6 HOXB7 HOXB8 HOXC4 HOXC5 HOXC9 HOXD1 HOXD11 HOXD12 HOXD13 HOXD3 HOXD4 HOXD8 HOXD9 HPSE2 HS3ST3A1 HS3ST3B1 HS3ST5 HSF4 HSP90AB1 HTR1B HTR3E HYDIN IER3 IFNA1 IFNL4 IFT80 IGF2BP1 IGF2BP3 IGSF21 IHH IL10 IL16 IL18RAP IL23R IL31RA IL5RA IMMT INSIG2 INSL4 IQCF3 IRX3 IRX5 ISL1 ISL2 ITGB2 ITK ITPR3 ITPRID1 KAZALD1 KCNA1 KCNA4 KCND2 KCNJ6 KCNJ8 KCNN1 KCTD1 KDF1 KDM2A KDM4E KIDINS220 KIF23 KIF2B KL KLF2 KLF4 KLHDC3 KPNA7 KRT25 KRT26 KRTAP19-5 KRTAP19-6 KRTAP20-3 KRTAP20-4 KRTAP24-1 KRTAP26-1 KRTAP4-6 KRTAP9-2 LAIR1 LBX1 LBX2 LCP1 LDHA LEF1 LEUTX LHX1 LHX6 LHX8 LHX9 LIN28A LINGO2 LIPF LLGL2 LMF1 LMNA LMO7 LMX1A LRBA LRFN5 LRRC70 LRRTM2 LTB4R LTBP2 LTBP4 LUC7L2 LVRN LZTS2 MAB21L2 MAFB MAGI1 MAL MAP3K13 MARCHF8 MARF1 MBD6 MCF2L MCTP2 MDFI MEGF8 MEIS1 MELTF MEOX2 METTL3 MEX3A MEX3B MFF MFSD2B MGA MGAM MICB MKX MLF2 MME MMP25 MMP26 MN1 MNX1 MORC1 MPEG1 MROH2B MRPS16 MRTFA MS4A13 MS4A3 MSR1 MT1HL1 MTA3 MTCL2 MTCL3 MTUS2 MTX3 MYB MYG1 MYH1 MYO1H MYSM1 NAA11 NAA38 NACA2 NADK NAGS NANOGNB NBEA NEFL NEUROD1 NEUROG1 NFIX NFKBIB NKAIN2 NKX1-2 NKX2-2 NKX2-3 NKX2-4 NKX2-5 NKX2-6 NKX2-8 NKX6-1 NKX6-2 NLRP3 NODAL NPTX2 NPY NR2E1 NR5A2 NREP NRN1 NRXN3 NSD1 NTF3 NUP210L NUS1 NXNL2 OLR1 ONECUT1 ONECUT2 OOSP2 OPRM1 OR11L1 OR13C3 OR13C8 OR1C1 OR1G1 OR2A12 OR2C3 OR2G2 OR2G3 OR2T11 OR2Y1 OR4D11 OR4D6 OR4D9 OR52A5 OR52N5 OR5A2 OR5AP2 OR6C6 OR6C75 OR6F1 OR6K2 OR6K6 OR6M1 OR6N1 OR6N2 OR8B2 OR8H1 OR9A4 OSR2 OTP OTX1 OXTR PABPC4L PAFAH1B1 PAX3 PAX6 PAX7 PAX9 PCCB PCDHGC3 PCDHGC4 PCED1B PCIF1 PDE11A PDE4D PDGFA PDGFRA PDPN PDPR PDX1 PFN2 PGK2 PHC3 PHF12 PHF2 PHOX2A PHOX2B PIK3AP1 PIP PITX1 PITX2 PLCZ1 PLD3 PLEC PLEKHA2 PLEKHG5 PLXNB2 PMS1 POTEF POU4F1 POU4F2 POU4F3 PPIE PPP1R37 PPP2R2C PRDM12 PRDM13 PRDM14 PRDM16 PRDM6 PRDM8 PRDM9 PRKCG PRLR PROB1 PROCA1 PROK2 PRPH PRR15 PRR27 PSG8 PSMB1 PSMG2 PTCD3 PTGER4 PTMS PTPRB PTPRE PTPRN2 PTTG1IP PYDC1 QTGAL RAB34 RAB6B RASSF1 RAVER1 RBM39 RBM46 RBM5 RCN1 REX1BD RFX4 RFX8 RGMA RGS20 RILP RIN1 RIN2 RIPK4 RNASE11 RNASE12 RNF167 RNF19A RPL5 RPP25 RPS7 RRP1 RSPO2 RTKN RUBCNL RUNX1 RUNX2 RUNX3 RUSC1 RYR2 S1PR4 SAMD11 SART3 SATB2 SELE SEPTIN10 SERAC1 SERPINB3 SERPINB4 SERPINB7 SERPINB9 SERPINE2 SFMBT2 SFRP1 SHH SHISA2 SHISA3 SHISA7 SHISA9 SHOX2 SIM1 SIM2 SIRT2 SIX1 SIX6 SKOR1 SKOR2 SLC13A5 SLC16A11 SLC18A3 SLC22A24 SLC25A10 SLC27A6 SLC32A1 SLC35D3 SLC3A1 SLC4A8 SLC6A16 SLC6A4 SLC6A5 SLCO1B3 SLU7 SMCO1 SNRNP200 SNTG2 SNX21 SOCS3 SOWAHA SOWAHC SOX10 SOX14 SOX17 SP140L SP8 SP9 SPAG6 SPAG9 SPATA7 SPIRE1 SPRED3 SPRR2A SPTBN1 SSH1 STATH STK3 SYNE1 SYNGR3 SYNPO2L SYT6 SYTL1 TAFA4 TAL1 TAS2R40 TBC1D22A TBR1 TBX18 TBX2 TBX20 TBX3 TBX5 TBXT TCEA3 TCF4 TENM3 TET1 TEX101 TFAP2A TFAP2B TFAP2C TGFBR3L THSD7B TLX2 TLX3 TMC6 TMEM102 TMEM121B TMEM200B TMEM207 TMEM45B TMEM59 TMPRSS15 TNFAIP6 TNFRSF17 TNFRSF9 TNFSF11 TNFSF14 TRADD TRAPPC10 TRAT1 TRIL TRIM58 TRIM59 TRIML1 TRIML2 TRPV5 TSACC TTC3 TTN TUBG2 TWIST1 TWIST2 TXNRD1 UBAP2 UCN UGT1A3 UGT1A6 UGT2B4 UGT3A1 ULBP1 UNC5D UNCX VARS2 VAX1 VGLL2 VPS25 VPS37B VSX1 WDFY4 WDR82 WDR91 WFDC2 WNK4 WNT16 WNT2B WNT5A WNT6 WNT7B WRAP73 WT1 WWTR1 XPNPEP3 ZBTB18 ZDHHC22 ZFP64 ZIC1 ZIC2 ZIC4 ZIC5 ZNF24 ZNF286A ZNF302 ZNF320 ZNF385B ZNF438 ZNF445 ZNF562 ZNF577 ZNF638 ZNF710 ZNF821 ZSCAN10
Column: vdae023_suppl_supplementary_table_s4.xlsx-Sheet1-DIPG-693

Paper: PMC10926944 (part 6 of 10)
